Paper: PMC8126646
Gene lists read by software from the paper's tables and supplementary files (Rummagene). Names were converted to human gene symbols, whatever the organism studied; row order is not kept.

Column: Table_1.docx-0-Gene_ID
Caption: genes, with only 43 genes upregulated and 20 genes downregulated (top 40 genes on **Table S1**)  Click here for additional data file
Genes (38): SLC27A5, DCTN4, NDUFV3, DRAXIN, CISH, GARNL3, SPTLC3, TRIM52, GEN1, UQCC5, ZNF527, IMMT, DCLRE1C, PRLR, AGO2, PPIL2, MFN1, ZNF577, LAP3, POLD4, MTNAP1, ARHGAP12, EXOSC10, CRNKL1, SPATA6, THBS1, LEMD3, RAB3IP, GALNT10, PLEKHA8, ATOH8, MRTFB, RFFL, IGF1R, LY75, CDC42EP3, TANC2, CDK5RAP2

Column: Table_1.docx-0-symbol
Caption: genes, with only 43 genes upregulated and 20 genes downregulated (top 40 genes on **Table S1**)  Click here for additional data file
Genes (39): PPIL2, AGO2, THBS1, ARHGAP12, SLC27A5, ZNF527, PLEKHA8, ZNF577, GEN1, DCTN4, SPATA6, CRNKL1, RFFL, GARNL3, POLD4, EXOSC10, LAP3, LY75, PRLR, TANC2, DRAXIN, SPTLC3, DCLRE1C, LEMD3, CDK5RAP2, NDUFV3, RAB3IP, UQCC5, MRTFB, MFN1, TRIM52, CISH, GGT1, MTNAP1, CDC42EP3, IGF1R, IMMT, ATOH8, GALNT10

Column: Table_1.docx-1-Gene_ID; Table_1.docx-1-symbol
Caption: genes, with only 43 genes upregulated and 20 genes downregulated (top 40 genes on **Table S1**)  Click here for additional data file
Genes (37): SQLE, SEMA5A, SEMA3C, CLEC10A, MTARC1, KIAA0319, KIF3A, APOBEC3F, SCD, PPIL2, HEG1, SLC7A11, DCLRE1C, F13A1, PLIN2, TSKU, SCAMP5, HMGB3, FCER2, EFCAB13, GSDMA, ABCG1, SHCBP1, EGR1, AKR1C3, ABCB6, B9D1, SRD5A3, SIDT1, GAPT, VLDLR, NECTIN4, AFDN, CD200R1, UTRN, SVIL, VSIG4

Column: Table_1.docx-2-Gene_ID; Table_1.docx-2-symbol
Caption: genes, with only 43 genes upregulated and 20 genes downregulated (top 40 genes on **Table S1**)  Click here for additional data file
Genes (40): SLC7A11, GSDMA, DIPK1A, CD93, CXCL8, MET, FAXDC2, SCD, NIPAL4, P2RY8, PHGDH, AKR1C3, HGF, CMKLR1, AK4, PLPP3, SEMA3C, PTGR1, GIMAP6, PALLD, SPTBN1, NCS1, MGST1, PIM1, SLC40A1, ST8SIA4, ADORA3, KIAA0319, DYRK3, MS4A6A, CD28, TLR7, LILRB5, IGF1, GPR34, RGS18, CLEC10A, KCP, CIITA, F13A1
